Source: Rummagene, which extracts columns of genes from supplementary tables. Genes are given as human symbols even where the study used another organism, and not in the table's order.

Genes (7): C7, C9, C6, C4A, C2, C5, C3
Column: 41467_2024_51590_MOESM1_ESM.pdf-10-Unnamed_0

Genes (823): ENDOU, DEPTOR, PPP1R1A, LBH, RASGRF2, LIX1, C1QL3, TCEAL7, NGF, GPR17, CHRNB3, CHRM2, NECTIN3, PAQR5, GFRA2, CNTN6, ENPP2, TBR1, CD7, ETV1, PCDH19, DIAPH3, MOG, MET, HS3ST6, PTPN4, OMA1, DUSP1, ACSL6, BDNF, BHLHE22, TRAIP, TPBGL, GPRC5C, MEF2C, RAMP3, EDNRB, GPR34, SYT17, KLK8, LYPD1, IGF2, HSD11B1, COL18A1, FREM3, NTN1, HEPACAM, WIPF3, NR4A3, TACR3, BARX2, NDNF, PTMA, IGSF11, ZIC1, CITED1, PLK2, ANO3, CNN2, KCNH4, MGP, RSPO1, IGFBP2, POU3F1, PLP1, MYBPC1, SPARC, DGKB, PLD5, S100A10, GRIA3, COL5A2, ADAMTSL1, IL33, PKP2, KL, SYT2, TIMP3, ARHGEF3, FOS, PTMS, SGPP2, SLC4A4, SERPING1, TRMT9B, MYL1, CPA6, RESP18, RNF122, CALB2, CHRDL1, KIF19, KLF10, IFITM2, MBP, SLC6A11, JUNB, GNG4, PRDX6, EPHA4, RASGRP1, TGFBR3, WHRN, MOXD1, SLC14A1, GJB1, PTGDR, SOX11, CA3, SOX2, PCP4, PALMD, TACR1, KRT73, TSPAN2, KCNS3, CHRNA2, GPR6, CSF1R, MME, CRISPLD2, DGKZ, PACSIN2, SLC1A2, COL14A1, VIP, GPR37, RAPGEF3, MSX1, SEZ6, EDN3, GPC3, LIPG, NXPH4, TLE1, CCDC136, FEZF2, TPBG, TOX, CASQ2, GAD1, RASD2, COL27A1, NID1, FILIP1L, IGFBP6, CCN1, SPAG17, IER5, LMO1, PLPP3, MYH4, NACC2, HTR2A, CLRN1, CDH12, NTNG1, CPNE4, RORB, TYROBP, BCAN, OTX1, HPGD, PTK2B, RIT2, PTPRK, C1QA, VIPR2, CRIM1, LMO3, MRC1, SYNPR, TCF7L2, KCNC1, FOLR1, SV2C, CLDN11, GRIN2A, HK2, MPPED1, EFHD2, BCL6, TPD52L1, TLE3, FLI1, SLA, HPSE, INHBA, EFCAB6, ADAMTS2, CACNA2D3, FOXP2, NRSN1, OSR1, GNG13, AGMAT, TMEM182, PDE11A, B3GALT2, PLPPR1, MEIS2, NXPH1, CDH24, NTF3, KALRN, GPR151, MAB21L1, MC5R, ZCCHC12, PCSK2, SATB2, PCOLCE, ESM1, KCNAB1, SEMA3C, VCAM1, ITM2A, SLC44A5, LMAN1L, ITGA4, NEFL, ENAH, AGT, SPARCL1, MFGE8, GPR149, AHI1, RPP25, CAMK2N1, NDRG1, TMEM40, HMGCS2, PRSS12, CPLX3, BRINP3, ST18, PLCD4, DEPDC7, INPP5D, SHOX2, SLC17A6, HCRTR1, TRARG1, CAB39L, FREM1, CRH, SEPTIN4, AQP5, NEUROD1, RELN, CA4, NTNG2, ACSBG1, CUX2, TEX47, OLFM1, MATN2, NELL1, SIX3, ITIH5, SAMD3, PLCB4, PCDH20, IGSF3, DIRAS2, PAPPA2, FRZB, NPTX2, KCNJ8, NDN, GLP2R, CUX1, VCAN, RXFP1, DBP, SYT6, TH, GLRA3, DDAH1, MYH1, CLIC5, STK32A, ITGA7, DCN, NWD2, FOSB, NPSR1, CRABP1, MAG, SV2B, CCK, RCAN2, HMCN1, BATF3, LSP1, SCNN1A, LHX2, STUM, TRPV6, SEMA3E, ANXA11, OLFM3, NRN1, ARHGAP25, ESR1, KANK4, GABRD, NPTXR, ENPP6, CAMK4, LRG1, KCNA1, ZBTB18, CADM1, OPN3, SERPINI1, NPY, FOXO1, LHX6, THSD7A, ID2, GGH, SORL1, FAM114A1, SLC17A8, ADGRB2, SLC17A7, CHRNA6, TNC, VAT1L, GPR50, TREM2, CBLN2, NCKAP1L, CHRNA3, ADGRL4, SEZ6L2, PDE10A, GAP43, HHATL, MBNL3, TAFA2, CNTN4, NECAB1, PTPN3, CCDC184, LRRC4C, GSTP1, STX1A, H3-3B, COL6A1, HS3ST4, FAM163B, ARC, COPS9, NECAB2, HTR2C, RND3, LGR5, CCND2, BCAR3, LOC728392, CSPG4, KCND2, STAC, CAMKK2, NR4A1, OPRK1, SOX5, PNOC, PLXNA1, IL15, C1QB, FXYD6, DMP1, ATP2B4, NRP1, HIGD1B, BCL11B, CHN2, GRIK4, EYA1, DKK3, FRMD7, TWIST2, C1QC, ABO, SCUBE3, SPP1, CHRNA4, ISLR, CALB1, CD63, PPP3CA, PAX6, MARCKSL1, INSL6, GAD2, NMBR, SLC38A11, FLT1, PTGDS, SLC30A3, KRT18, CACNG4, B3GAT2, SULF2, ADARB2, PSD, ATP1A1, ADRA2A, C1QL2, DISP3, CD34, ADGRG6, KITLG, KCNC2, FGF10, HCN1, SYT9, HAS2, GRIK1, PPP1R14A, MLC1, UNC5D, ACE2, EXOSC7, DBI, KCNJ10, PTER, FAM131A, CHGB, PGLYRP1, BACE2, SPON1, COL8A1, GPX3, KRT12, LRATD2, QPCT, LTK, WFS1, SEMA5B, TCAP, CYB5R2, MCUB, CABP7, GJA1, COX5A, SNCG, KCNK2, HSPB3, AEBP1, DNASE1L3, RORA, DCT, NUPR1, FGFR3, SLC1A3, DMRTB1, COX6A2, GALNTL6, CNIH2, GRIA1, ASPNAT, SCN4B, CNP, ARHGAP36, P2RY14, GPR37L1, OXR1, PTGFR, PTPRZ1, ST6GALNAC5, PCP2, FIBIN, CARTPT, PENK, C1QTNF7, GNB4, CXCL14, TMEM215, KLHL14, RPRM, TBC1D9, PLCH2, LRRC61, CTXN3, SHISAL1, CA8, AHNAK, CPLX1, CA10, TMEFF2, MAN1A1, TTC9B, EGLN3, TSPAN12, CCN2, ENC1, NFIB, GJB6, SUSD3, SYT10, NPY2R, THSD7B, P2RY13, AIF1, SCRG1, RGS4, COL15A1, GDA, ALOXE3, DCSTAMP, TMEM163, TENT5A, SLC16A4, NREP, RGS12, KIRREL3, PLTP, CRYM, TMEM273, SCUBE1, AKR1C3, GABRG1, PLLP, PRODH, HAP1, ADCYAP1R1, ALDOC, PCDH15, ID1, NXPH2, ERMN, NEFM, HPCAL1, CX3CR1, SORCS3, MEPE, QRFPR, SYNGR1, SCN1B, SLC18A2, C1R, NDST4, RUNX1T1, SLC6A20, ZBTB20, TNMD, CLIC6, PCP4L1, NTS, F3, CPNE2, IFITM3, DDIT4L, MAL, SNAP25, STK32C, LXN, CIDEA, TTC12, SERPINF1, FAM3C, PLEKHB1, ADARB1, PBX3, FAS, C16orf54, KCTD13, COL23A1, COL22A1, LEMD2, BASP1, UNC13C, MAPK13, CHODL, PLB1, VSTM2L, NOS1, TNNI3K, CDH13, PROX1, RASL11A, LCP2, OTOF, OXTR, NPAS3, MEGF10, SHISAL2B, KIT, CRYAB, PTPRU, IGFBP4, GLP1R, DNER, CORT, GLUL, PRDM8, TUBB4A, GABRA5, ALDH1L1, CACNA1E, BGN, PDE1B, BRCA1, S100B, CD74, NGB, IMPACT, MYL4, TACSTD2, LAMP5, FUT9, GPX1, TMEM158, PHLDA1, NNAT, KLHDC8A, NSMF, PLA2G4A, MYH8, WLS, GSG1L, TSHZ2, LY6H, HSD17B2, MDGA1, EGR4, ITPR1, CBLN1, ANXA1, CD93, ADCY1, NEUROD6, OPRM1, SLCO2A1, SCML4, KCNIP2, FIGN, ABI3, CA12, CD24, CDCA7, EGR1, SULF1, THEMIS, CPNE7, CNMD, TRPM3, NAALAD2, TAC1, NPM1, NECTIN4, HPCAL4, SBK1, RAC3, SLC18A3, PLXND1, CA1, GRM5, PDE1C, KCTD8, ITGAM, LMO4, EML1, CD53, ASPA, GRIA4, NPTX1, GNG2, EFEMP1, KRT17, DDC, TGFB1, LY86, LGALS1, CORO6, TLL1, NR2F2, BEND5, HLF, IGFBP5, RSPO4, APOE, SOSTDC1, TLE4, PCDH18, MOBP, GAA, SATB1, C1QL1, NR4A2, HPCA, PCSK5, SLC39A12, SIT1, GXYLT2, SCN3B, SST, PDP1, PDLIM5, DRD1, MYO5B, VAMP1, TRIB2, ACTA2, COL24A1, GFAP, PLPP4, GPRASP2, ZMAT4, INPP4B, NTRK3, KCNE4, CYP39A1, PPP1R1B, STARD8, LRRTM4, TRHR, TTC39A, MACF1, IL1RAPL2, DAPK2, KRT80, GPR139, HTR7, ARPP21, DOCK5, LDB2, TOX2, HOPX, SLC32A1, LY6D, TMEM91, AGAP2, SHISA3, CNTN2, DTX4, AQP4, NT5E, PDGFRA, NTSR2, P2RY12, CCNB1, SCG2, FAM107A, LHX5, CHRNA7, PTPRT, TMEM119, ADAMTS18, CNR1, ADAMTS19, MYOC, GPR88, ALDH1A1, CD14, CBS, PRSS22, CPNE6, HTR1F, OPALIN, NPW, ACVR1C, TRH, CBLN4, PVALB, TBC1D4, PCDH8, TAFA1, HEXB, RGS8, PYGM, SNCA, APOD, ATP5MK, NOSTRIN, SLC6A3, DDN, COL25A1, CALCA, CSRP1, MC4R, CADPS2, HTR1D, NAP1L5, TNNT1, RFX3, CALN1, GRM3, CHAT, HS3ST3A1, PDYN, FN1, CAVIN1, NEFH, PCDH17, MYH13, TENM2, PTPRB, GNG7, CYTL1, MPEG1, FST, VIM, SLITRK1, SLCO1C1, VTN, MACC1, CAMK2A, CARM1, TYR, MYLK, AKR1C2, ATP2B1, TIPE3, RASSF10, PDE1A, GKN1, KCNIP1, CRHR2
Column: 41467_2024_51590_MOESM4_ESM.xlsx-Supplementary_Data_2-Gene_symbol_H

Genes (782): VCAM1, HCN1, DOCK5, LSP1, FAM131A, NXPH4, GNB4, PCDH19, CASQ2, HSD17B2, SCN1B, MYBPC1, GPR50, OLFM1, SBK1, TACR3, NDNF, NTNG1, SLITRK1, TENM2, NWD2, GAD1, NR2F2, BARX2, TTC12, KIT, ADAMTS19, MEPE, DTX4, GRIA3, AKR1C3, IGFBP6, CRYAB, GPR149, EFCAB6, SATB1, PLP1, COL23A1, LHX5, ADRA2A, TIMP3, MOBP, DCN, ADCYAP1R1, PCDH15, PTER, PCDH18, WLS, EYA1, TLE1, MC4R, STUM, PENK, PDE10A, ZCCHC12, PTK2B, FAM114A1, TYR, VCAN, NPTX2, NGF, CHODL, MET, CADM1, RGS8, ISLR, LHX6, GPR151, KCNAB1, CBS, ARHGAP36, PLCD4, PTPN3, OTX1, VTN, ANXA11, LRRC4C, CLIC5, CD14, GPR139, SOX11, PDP1, PTPN4, PCP2, NPY, GPX3, RIT2, TRHR, DEPTOR, PDE11A, P2RY12, COL18A1, COL5A2, WHRN, RASSF10, NTF3, ENC1, MRC1, ARHGEF3, TAC1, NT5E, DCT, CHRDL1, FGF10, JUNB, KCNK2, NGB, ALDH1L1, GNG7, NACC2, NEFH, STARD8, GAA, RPRM, DKK3, PDGFRA, C1QC, CRH, CA4, CYP39A1, CLRN1, SYT17, NOS1, TPBG, ID1, MME, GPR88, CACNA1E, RAC3, KIRREL3, PTGFR, IGFBP5, VIPR2, ITGA4, MYO5B, CCDC136, TRPM3, EDNRB, ADARB1, PLTP, GNG13, EML1, NID1, CARTPT, EXOSC7, LAMP5, CHN2, LY86, EDN3, TCEAL7, GPC3, NUPR1, LMO3, BGN, ATP1A1, SYT10, AHNAK, TMEM163, TENT5A, TRAIP, RASGRF2, GPRASP2, TNNT1, SLC14A1, CD7, HPCA, LRATD2, PSD, SULF2, COX6A2, PLCH2, SERPINF1, PVALB, AKR1C2, DDIT4L, AIF1, BACE2, FOXP2, FEZF2, PCSK2, NRP1, NTN1, EGR4, GLUL, PNOC, NRSN1, FRZB, DNASE1L3, DAPK2, SGPP2, MAB21L1, LRRC61, GRM5, GALNTL6, NAP1L5, QRFPR, KRT73, GFAP, GRIK1, CSPG4, SEZ6L2, TUBB4A, RGS4, GJB6, KCTD8, HTR2A, CLIC6, DIAPH3, SPARCL1, ADGRG6, SOSTDC1, FIBIN, SPARC, B3GAT2, SYT6, DDAH1, IER5, LRG1, RSPO1, TREM2, CDH24, FN1, FAS, LXN, OXR1, HTR7, KRT17, FGFR3, SPAG17, OPALIN, PTMA, LRRTM4, KCNIP2, NTSR2, TNNI3K, ACTA2, INSL6, KCNA1, ABO, CCN1, GPRC5C, HSPB3, KLHL14, PAX6, PTGDS, NXPH1, CNIH2, IL33, PLB1, CBLN4, OTOF, PPP1R1B, GABRG1, EFHD2, SEMA3C, FAM107A, TNMD, EGLN3, PLEKHB1, DISP3, TSPAN2, TEX47, PACSIN2, GSG1L, IGSF11, UNC13C, EFEMP1, RASGRP1, B3GALT2, EGR1, PTMS, KRT80, PTPRZ1, CHRNA7, CNTN2, ARC, CHRNA6, HMCN1, SST, VIM, CRABP1, TACSTD2, TSHZ2, BHLHE22, CPNE4, BRINP3, NR4A3, CA3, RFX3, COL15A1, CIDEA, IGSF3, PCDH20, CITED1, DDN, RELN, MEGF10, THSD7B, GRM3, NAALAD2, TBC1D9, H3-3B, TMEM215, VAMP1, NFIB, SOX5, BDNF, QPCT, GRIA1, TCAP, KCNC1, ITM2A, CSRP1, ZMAT4, BCL11B, HMGCS2, CD24, CHRNA4, THSD7A, DBI, ADAMTS18, HTR1F, ENAH, GPX1, RND3, LY6D, ENDOU, MBNL3, TYROBP, CPNE2, CACNA2D3, COL8A1, SLC6A20, KLK8, MACC1, CAB39L, CRHR2, SLC32A1, TTC9B, CA1, NDST4, DMP1, SLC4A4, EPHA4, CA10, TNC, HS3ST3A1, MAN1A1, LGR5, NECAB1, SPON1, SYNPR, CA8, AEBP1, HPSE, HTR1D, FAM163B, SHOX2, LMAN1L, TACR1, CCK, GNG4, FOLR1, PCP4, MPPED1, KRT18, GRIN2A, MEF2C, ZBTB18, SYT9, NPY2R, OPRK1, PTGDR, ERMN, SATB2, NPTX1, OSR1, AHI1, GPR34, PAQR5, HAS2, STX1A, GLRA3, PDE1A, HK2, VIP, NDN, INHBA, C1R, CALN1, SLC39A12, FST, NRN1, PBX3, P2RY14, MBP, CRYM, SORL1, CALCA, CNN2, CYB5R2, HLF, SCG2, CDH12, CHRNB3, PCP4L1, SLC18A3, PLK2, CSF1R, CALB1, IFITM3, PTPRU, SYT2, PLA2G4A, LEMD2, ZIC1, GKN1, PPP1R14A, HHATL, SERPINI1, ADCY1, TBC1D4, IMPACT, NXPH2, NEFL, SAMD3, CADPS2, PLLP, AQP4, CHRNA3, ENPP2, CNP, SOX2, TSPAN12, ALOXE3, SLCO2A1, LTK, GPR37, DCSTAMP, PLXNA1, KL, GGH, RAMP3, TBR1, MOG, LIX1, ITGAM, ITGA7, IL15, LBH, NREP, KRT12, NTS, S100B, SLC44A5, PRSS22, RUNX1T1, C1QA, CD53, HOPX, CAMK2A, GNG2, LYPD1, C16orf54, GAP43, NR4A2, DBP, TLL1, NR4A1, CUX2, NCKAP1L, CACNG4, TRH, ASPA, CCND2, ESM1, ATP2B1, BCAN, TRARG1, OPN3, PCSK5, FOS, FLT1, TMEM119, PLPP4, ATP2B4, TMEM40, CHRM2, LIPG, DGKB, FLI1, CAMKK2, C1QTNF7, AGT, DDC, PCDH8, OXTR, MDGA1, GABRA5, ESR1, SCUBE3, KLHDC8A, SERPING1, MAG, CX3CR1, GLP1R, MEIS2, SUSD3, HPCAL4, GJA1, DGKZ, CBLN2, F3, GABRD, ANXA1, INPP4B, ADARB2, RORA, C1QL2, HSD11B1, STK32C, CHRNA2, HAP1, TPD52L1, DMRTB1, ENPP6, CORO6, GPR6, SLC17A7, HPGD, IGFBP4, NECTIN3, SHISAL1, HEXB, CNR1, SCN3B, ST18, CALB2, NMBR, KCTD13, NEUROD1, SIX3, FAM3C, NTRK3, LY6H, GPR17, ZBTB20, PGLYRP1, COL24A1, KLF10, BCAR3, CRISPLD2, LDB2, GXYLT2, LMO1, SV2C, AGMAT, NEFM, SLA, SULF1, PRODH, FUT9, PTPRK, RXFP1, MYOC, CXCL14, CYTL1, PAPPA2, CHGB, IL1RAPL2, SEZ6, NEUROD6, ACE2, CD74, RASD2, NTNG2, PROX1, APOD, MGP, CPA6, RSPO4, GJB1, MFGE8, PTPRB, OPRM1, CABP7, GRIA4, SLC16A4, HEPACAM, TMEFF2, SLC18A2, PLD5, SCRG1, RAPGEF3, PYGM, TLE4, KITLG, KCNC2, CPLX3, CAVIN1, SLC1A3, COL6A1, DEPDC7, COX5A, GLP2R, ST6GALNAC5, APOE, SCNN1A, VAT1L, RORB, MPEG1, TWIST2, PDLIM5, KCND2, P2RY13, MYL4, BCL6, KANK4, C1QB, S100A10, CHAT, STK32A, ASPNAT, FIGN, CRIM1, KALRN, TMEM273, RESP18, NNAT, SORCS3, OMA1, PRSS12, UNC5D, CPNE6, HIGD1B, CCN2, CPLX1, SLC17A6, COL27A1, NPW, FXYD6, WFS1, SLC1A2, PCDH17, NPSR1, SEMA5B, PLCB4, GPR37L1, CARM1, LCP2, PPP3CA, CPNE7, CAMK4, BATF3, FREM1, ALDOC, DUSP1, AQP5, GSTP1, MYH4, PRDX6, RCAN2, KCNIP1, CD34, PDYN, INPP5D, CD63, KCNE4, HPCAL1, CD93, ACSBG1, PPP1R1A, CBLN1, MYLK, PTPRT, NELL1, ACSL6, ETV1, TOX, MSX1, CCNB1, SLC17A8, GFRA2, LOC728392, ADAMTSL1, KCNS3, IGFBP2, CDCA7, ACVR1C, MCUB, SCN4B, CUX1, PHLDA1, AGAP2, LHX2, SEMA3E, SCML4, ID2, ARHGAP25, SV2B, CA12, RNF122, CDH13, COL14A1, KCNJ8, DIRAS2, CORT, TRIB2, SLC38A11, SYNGR1, PLXND1, SNCG, MOXD1, SLC30A3, FILIP1L, CCDC184, STAC, TLE3, SIT1, SNCA, THEMIS, NSMF, ITPR1, FOXO1, BRCA1, SLC6A11, TGFBR3, SLCO1C1, MLC1, SHISA3, FOSB, ADGRL4, HTR2C, KCNJ10, RPP25, RGS12, PKP2, COL25A1, ARPP21, SCUBE1, SNAP25, TRPV6, BEND5, PDE1C, MATN2, MC5R, COL22A1, TIPE3, MAPK13, LGALS1, PDE1B, PALMD, TH, PCOLCE, CNTN6, MARCKSL1, NPAS3, TCF7L2, NDRG1, RASL11A, DNER, GRIK4, MACF1, CLDN11, TMEM91, ITIH5, ADAMTS2, SPP1, HCRTR1, SLC6A3, IGF2, TGFB1, NECAB2, CNTN4, MYL1, NECTIN4, ABI3, MYH13, ALDH1A1, LMO4, TTC39A, GDA
Column: 41467_2024_51590_MOESM4_ESM.xlsx-Supplementary_Data_3-Gene_symbol_H

Genes (1293): TIMP2, NDUFV2, ABCA7, CAP1, SRSF5, UBL5, TENT5C, LONP1, ORC6, SRGN, NLRP1, WDR6, ARHGAP9, MARCKS, RASSF5, RPL24, NRP1, FBXO6, MCUB, DDX5, NDUFAF3, ELOB, OAS3, MAP4K1, FN1, RHOU, COL1A2, PRMT2, ARID5A, EMC6, ME1, C7, ATP10A, MS4A6A, AK5, EIF4G2, GON7, CRIM1, RPL18A, CNP, HLA-DRA, AKR1B1, SPATA13, LMNB2, ADH1B, HADHA, SNRNP70, ADAM28, ATP5PD, HLA-E, XPO6, APOD, HLA-F, SUPT5H, SLBP, ZNF207, ACKR3, DENND4B, DNASE1, PLAU, PSMD1, HERC6, KARS1, BASP1, GPI, ZWINT, DENND5A, RRM2, ETS1, IL7R, HSPH1, MAN1C1, STOM, AAK1, ATP5PF, PER1, NDUFAF8, ANP32E, COL6A2, SNRPA, CD2, CFL1, HNRNPH1, HCLS1, PGGHG, NCOR2, HNRNPR, DDX3X, DEK, CTSZ, COXFA4, GAK, COX5A, FDCSP, VMP1, WIPF1, STOML2, ARMH1, UBE2L6, MRPL22, SIAH2, CAND1, CAB39, PTPN18, TBX1, SSNA1, NMI, ATP5MG, UQCRFS1, CHURC1, UQCRQ, LSM8, CSTA, RPL26, TNFRSF14, C1S, TNFAIP3, ADAR, CTBP1, PLA2G2C, OASL, RPL28, PGAM1, ZFP36, CCL8, RGS13, LGALS1, HNRNPA2B1, TYMP, FCGRT, ITGAL, SPARC, HLA-DMB, ITK, SRRM2, CALM3, SMCHD1, PRC1, EFEMP1, HNRNPC, WASHC1, ACP5, MIF, HLA-DRB1, EIF3H, OAS2, MICAL1, CNOT9, SLFN5, IGL, ACAP2, UBE2C, TYROBP, GAS6, TSC22D1, ATM, IFI44L, MRPL37, NACA, RNASE1, MAT2A, MAD2L1, SELENOH, YWHAB, CENPW, CNBP, CHI3L1, FOSL2, LSM5, EEF1A1, DENND1C, AP1G2, ARPC2, SNRPG, INF2, TIAM1, PPP1R12C, CENPM, CYTIP, PTPRC, NCAPH, PHF11, NXF1, MLF2, ARPC5L, MSL1, TUBA1B, F3, STAT1, JADE2, KIFC1, S100A9, ANKZF1, VCP, LBR, HSP90B1, ARHGAP22, RPL10, CDC20, HERPUD1, THRA, PPA1, CCNL2, CCL19, CXCL13, C11orf96, RAD23B, LCK, MRPL51, BLK, FCRL1, COQ4, SAMSN1, RPS10, GZMB, MZT1, ATP5MC2, SP100, PLTP, RNF166, CD83, H2AZ1, HLA-C, MT-ND4, RPLP2, FYB1, SPSB3, ATAD2, RPL39, SH3BP1, NDUFA12, GLE1, RCAN3, RPL7A, MAEA, UBB, RBM39, UNC93B1, YWHAQ, RNF213, POLD4, SH3KBP1, DRD4, PLA2G2D, MYL9, CIC, SAP25, SUB1, GPX3, DKK3, CDCA7, SFXN1, RPL17, AKAP12, ARHGDIA, MT-CO1, MYL12A, AQP1, BATF, DENND2D, AUP1, ATP5F1E, LDLRAP1, CCR7, TDO2, NDUFA1, FAU, TMEM63A, HBA2, MT-ND5, EPHB6, MPEG1, CCNA2, BIRC3, LCP2, CD93, COL1A1, CCDC88B, NEIL1, LAG3, LGALS9, MARCO, JUNB, RGCC, TPM4, GIMAP5, GIMAP6, ATP5MF, CTSC, STAB2, PDE3B, DDX60, SERF2, RPS8, RPS26, IGFBP5, KIF20A, SARAF, LAP3, CRISPLD2, LY6E, HMGB2, PLA2G2A, SBF1, TNFAIP2, CLU, LAT, IL22RA2, EPPK1, PARP9, TFAM, PTTG1, GIMAP1, SEMA7A, CXCL1, STEAP1, NID1, ADAMDEC1, NPRL2, RPL37A, MBD6, VDAC2, NUDT15, TOMM7, ATP5F1A, CCL11, RPL29, ITGB5, AHNAK, WDR1, RPS5, DNMT1, EXOSC3, HMMR, RPS21, THEMIS, STMN3, TMSB10, SAMD9, ACAP1, DCN, RPL35, TPT1, IFI27L2, DLC1, SELPLG, ATP5IF1, BST2, SDC1, RPS25, PGK1, CDK5RAP3, CHRDL2, ADAMTS7, SZRD1, USP18, UQCRC2, NUDT1, RFC2, JUN, ANP32B, GCN1, NUB1, COMMD6, RHBDF2, PTPN6, HMGA1, PKM, DDX21, PML, RPS16, LBP, SVEP1, GMFG, DYNLL1, YWHAZ, MTRFR, LMOD1, CR2, LAMC1, LMNB1, BCL9L, GRAP, GADD45A, COTL1, CD69, TMC8, TUFM, CD7, SIGLEC1, DHFR, SAMD9L, ZCCHC14, COL3A1, NCAPG, BGN, PBXIP1, ILF3, CD5, DENR, RAC2, CD5L, RPS12, NNMT, TRIM38, GSTK1, TGFBR3, RCC2, DTX1, CXCL11, CCN1, RGS10, GBP2, PFDN6, B2M, IFI6, RTCB, COX6C, CFLAR, RPS27L, PFDN2, PSMD2, ITGB7, SSBP4, ATOX1, TBCA, RIGI, ACTG2, MZT2A, NR4A3, ACKR4, NASP, PTBP1, SDC3, F13A1, HLA-DMA, TPI1, CDK1, CD74, COPS4, MAF, TRMT112, CCL2, CD4, CDCA2, DTX3L, RRAS2, RPL36AL, BUB3, CIRBP, FOSB, ZNHIT1, TPR, HSP90AB1, SSRP1, GIMAP4, TUBB2A, PUM2, TNFSF10, POLG, IFI44, LIG1, PCDH12, SCML4, FBLN1, MMRN1, UBR5, IFIT1, PPP1CC, TYK2, THEMIS2, PTGES3, NOP16, CLEC2D, PCLAF, ACY3, RPL9, CYCS, GGA2, SNRPB, LIMD2, NISCH, H1-10, RTP4, CCN2, UNG, EIF3L, PARP1, MGP, FRZB, UPK3BL1, MS4A4A, SDHC, ACTG1, CIBAR2, CNN2, TIMD4, HLA-DPB1, SIRPG, MCM4, NME3, GSDMB, SP110, APOLD1, NPM1, EVL, KPNB1, RTRAF, SLC25A6, IKZF1, NR4A1, TESPA1, UQCRH, LMF2, NDUFB1, SELENOP, PPDPF, CRLF1, DIO2, CHD3, TRABD2A, EGFL7, THY1, TFRC, NMRK1, ASPM, FGL2, RPL3, SORL1, DES, FAM107B, MLLT6, SEMA4D, SLC40A1, RFTN1, PRMT1, TAGLN, SOCS3, WDR76, TUBB2B, EHBP1L1, GBP5, RPLP0, TRABD, RPL37, SLC2A4RG, MCL1, RPA3, PECAM1, SPIB, NDUFB3, HNRNPH3, IFIT5, MICOS10, MRPL54, TRIB1, TNXB, RELL2, WDR33, SUMO2, SLC25A5, MYLK, RPS4X, PARP14, ALDH18A1, HELZ2, ZBP1, EMP1, RPL23A, PRDX3, TIMM10, TAMALIN, DAZAP2, RPS15, CKS1B, LAMP3, TFPI, CKLF, TYMS, HP, HNRNPU, RAN, DAZAP1, CAMKK2, SET, PPP1R18, RHOA, NTS, LATS2, HSBP1, STAT2, CDC42, CD48, SPRY1, SON, IPCEF1, TIGIT, MT-CYB, SMARCA4, FCHSD1, PARPBP, C1QC, EIF3F, FEN1, SH2B1, MT-ND1, NELL2, ARHGEF1, APOC1, CHCHD2, CBX5, DUSP1, ADORA2A, CHMP5, SSR4, NCOA7, MMP9, EIF4A1, PRKD2, MTREX, CXCL12, HLA-DQB1, RHOT2, NUCLEOLIN, CCL21, TMPO, LHFPL6, HNRNPD, SNU13, MTERF4, TNC, MX2, HSPG2, ADRA2A, ZFP36L2, PRELID1, CDC42SE1, CSNK2B, CD81, MT2A, GINS2, STMN1, AATF, RPS17, MS4A1, JPT1, SPOCK2, RPL8, OGT, H3-3A, SHCBP1, PRPF38A, GAS1, SYNGR2, NAP1L4, MDH2, RBM6, RPL12, CNN1, CTLA4, TIMP3, SPAG5, COX14, NUTF2, NIBAN3, CD164, UHRF1, CD52, DNASE1L3, TTC39C, TRAT1, SERPINA3, ATP5MK, APBA2, TXN, WDR82, TLE5, SMG1, RNF187, STAT5B, HMGN2, CPE, ILF2, CCNB1, TC2N, SPN, YBX1, EIF4A2, POLR2G, ERLEC1, DDX39B, ADCY7, NDUFB2, RASAL3, UQCRB, MCM3, ATP5ME, RGL4, PMVK, OAS1, CEBPB, FXYD6, ROBO4, RPL35A, CCL17, LAMTOR4, PPIA, TCF7, RAP1B, CD3D, HSP90AA1, CLEC4M, CD209, TAP1, ARHGAP4, LRRN3, C12orf57, HNRNPK, MVP, RPL27, TUBB, GGT5, RANBP1, GRK2, SNRNP200, VCAM1, MYO9B, CFHR1, ARHGAP45, PGAM5, GIMAP7, IL4I1, BCL11B, RPS27A, LYVE1, MT-ATP8, XAF1, UBA52, CD96, PIK3CD, CRIP1, RPS3A, HINT1, CPVL, CCL20, FOS, CDKN1A, SRPX, CPSF7, CD79B, EIF4G1, SPON1, DOCK8, STAT4, CIITA, OXNAD1, SNRPD2, NAP1L1, MOV10, FTSJ3, RPS23, PSMA6, MCM5, RPL13A, EP400, AKAP8L, CD247, CALB2, DDB1, ARPC5, SRP14, PA2G4, KXD1, EGR1, PI4K2B, PRDX1, TRAFD1, SNRPE, NOSIP, CLUH, TMEM259, CCL22, CDT1, NFKBIZ, ZAP70, HCST, TRMT2A, DRAP1, APBB1, ADAM19, CIB1, PIN1, RPL19, PPIB, EEF1G, HMGN1, SESN3, AQP3, MKI67, IRF9, HERC1, CST3, TIAL1, DHX15, MRPL52, HNRNPA1, SIPA1, DGKZ, MRPL4, DDX17, SEPTIN1, SGSM3, PSMB2, CH25H, LCP1, RAB43, NME2, ATF4, LTBP3, MYBL2, DUT, IFT25, GRAMD1A, TIMP1, CBR1, MRTO4, RRBP1, GSTP1, TP53INP1, ACTR3, SMAD7, CCDC80, FXYD5, MRC1, TRIM22, RASSF4, RUVBL2, RPS28, MBNL1, IFITM3, S100A8, FGD2, CTSL, UBA7, PARP10, SKAP1, IDI1, BANK1, MCM2, TUBA1C, ARPC1B, SNRPD1, RPL34, GCSAM, GOLGA8B, DPP7, PCYOX1L, ADIRF, FMNL1, CBX3, CP, PLAAT4, RPL18, LILRB5, MRPL55, HLA-DQA1, TRA2B, ANKRD55, MYO15B, APLNR, PIM2, UNC45A, RPL6, SATB1, PHB2, CDV3, GPNMB, ABCE1, MT-CO3, USP53, BZW2, PAXX, MIGA2, GPC3, LEPROTL1, CAPG, PLK1, ACTR2, NDUFS6, SLIT3, ITM2C, RPL36, SF3B6, CCDC88C, TRIM28, TMEM130, VASP, DGKA, MZB1, PSMA2, TCIRG1, CYBA, HAS1, CTC1, ATPAF1, NR1H3, PIM1, H4C3, CLIC1, TNFRSF25, CACYBP, PLSCR1, PNN, LEF1, CAMK4, RPL23, ITM2A, RPL36A, CCT3, RPL22, CCNL1, POLR2K, MYL12B, RACK1, ARGLU1, CSK, UBE2N, LDHA, PNPT1, C1QA, UBE2S, MX1, UBC, RPS29, CD6, ENPP2, FCRL4, RPL14, LUM, ZNF655, RASGRP2, SRSF7, GSDMD, ISG15, RPRD1B, RPLP1, FUCA1, RPL30, ASF1B, TOP2A, CARD8, CCL14, APOE, XBP1, CYBC1, EIF3E, NFATC2IP, CD3E, RPL7, PFN1, DDX6, NDUFA13, ZCCHC2, MYH9, RPL41, MT-CO2, GCHFR, FAM153A, NOP56, PPP6R1, CCDC3, LUC7L3, PCNA, NEK6, SMC4, HLA-DRB5, SASH3, CHKB, PTMA, CDC25B, RPL5, SUN1, LLPH, HEXD, DDX39A, MOB1A, LDHB, PIK3IP1, CCT7, RPS24, POSTN, STAB1, SLC25A3, PSMC1, FUS, IL3RA, SERPINA9, SDHA, ARL6IP4, COX7A2, GBP1, UQCR10, THBS2, ADAMTS1, FCRL5, MYL6, C6orf62, RPL22L1, ACTB, NLRP12, TACC3, HOPX, MT-ND4L, SERPINE1, TAP2, GNG5, RIPOR2, ISG20, RALY, TBC1D10C, HSPE1, FANCD2, BTF3, ARHGDIB, CD28, UBE2G1, NDUFS5, DUSP16, TMEM71, SFRP2, TMIGD2, DHX58, PLEKHB1, JAML, RPL21, RPS27, SF3B1, HSPD1, MAL, NUDT21, PSMB1, EEF1B2, PKMYT1, FLNA, PRKCA, TXNDC5, KIF11, BTG1, CHI3L2, CACNA1I, IGFBP4, TXNIP, NOTCH3, TRIM25, PPP1CA, RPSA, CAVIN1, SIRAL2, OTUB1, GMDS, EEIG1, HOXB2, RASGRF2, UQCR11, ESYT2, NDUFB10, VCAN, TFDP1, RBM3, ATP2A3, VWF, HDAC7, POLR2L, CTSH, PGAP6, BTG2, CXCL14, KPNA2, RPS7, RANGAP1, TNFRSF13C, RSAD2, LAMTOR5, RPS15A, NCAPH2, HSH2D, JAK3, HUWE1, LBH, AEBP1, THBS1, RPS9, SLTM, CD3G, OGA, SRSF3, CCND3, ZNF276, CCM2, EPSTI1, IFI35, SMAP2, FABP4, SAT1, ISCU, TPX2, NUP37, EZH2, A2M, PLAC8, MEDAG, IFIT2, CLEC4G, ITSN2, SBSPON, SUSD3, FCRL3, C1QB, NUMA1, XRCC6, TRAF3IP3, FHL2, HP1BP3, PUF60, PSMA4, DDX60L, EZR, SHISA3, EGR3, SHFL, KLHL6, TGFBI, EPHA1, RALGPS2, GPR155, HERC5, NOP53, MAZ, GREM1, RPS20, RPL15, TMSB4X, COMMD1, IL32, CMPK2, BIRC5, AHCY, CORO1A, FARSA, GFRA2, CCT8, ST13, RGS1, ZBTB32, FANCI, PARP12, EEF2, FOXP3, FBLN2, MARCKSL1, RPS13, ACKR1, MALT1, BZW1, MRPS6, GZMM, SLC7A8, BUB1, CSF3, RNF44, TSPAN5, HSPA8, DERL3, MT-ND2, TCF25, HNRNPUL2, FLAD1, TUBB4B, TMA7, TGM2, PSMB9, IFIT3, DPEP1, MFAP4, LGMN, CARD16, EIF2AK2, ARAP1, SEPTIN6, RPS2, TXK, RPS19, NLRC5, CFD, GAPDH, COL4A1, IDH2, RUNX3, NDFIP1, COX5B, SLC19A3, PSME1, RPL32, PEBP1, CMTR1, LTF, XPO1, IRF7, RPL31, MORF4L1, RPL4, NOG, RPL27A, STRN4, SUPT4H1, RGS5, SELL, NOLC1, MOXD1, RPL13, PSME2, TK1, LSM3, NDUFC1, CXCL9, RPS14, NCF1, CD37, HSPB1, ADAMTS4, SNRPD3, SFRP1, FLT3LG, FBL, RPL11, MAFF, EIF1, KLF2, RPS11, GDI2, DEF6, IFITM1, ATP5MJ, NT5C3A, KIF22, JCHAIN, CCL5, BCAS4, MT-ATP6, LUC7L, SLIRP, TMC6, WARS1, TAF1D, ENSA, IRF1, RARRES2, CD19, RRM1, ODC1, CLK1, STAT6, ATP6V0E2, RPS6, NOL4L, PSMA7, SNRPF, TBC1D4, CEBPD, EIF4B, E2F2, PCBP1, RPS3, AURKB, RABGAP1L, CXCL10, SF1, GNAI2, NR4A2, C1orf56, MRPS21, RPS18, GPR171, CD38, RPL38, PSIP1, BOP1, MT-ND3, IFI16, HNRNPM, H2AZ2, UBP1, PABPC1
Column: 41467_2024_51590_MOESM4_ESM.xlsx-Supplementary_Data_9-Gene_name; 41467_2024_51590_MOESM6_ESM.xlsx-Figure_3a-Fiogure_3a

Paper: PMC11362340 (part 1 of 2)
